Source: Rummagene, which extracts columns of genes from supplementary tables. Genes are given as human symbols even where the study used another organism, and not in the table's order.

Genes (50): AR, ESR1, ESR2, ESRRA, ESRRB, GPX4, HNF4A, HNF4G, NDUFB8, NR0B1, NR0B2, NR1D1, NR1D2, NR1H2, NR1H3, NR1H4, NR1I2, NR1I3, NR2C1, NR2C2, NR2E1, NR2E3, NR2F1, NR2F2, NR2F6, NR3C1, NR3C2, NR4A1, NR4A2, NR4A3, NR5A1, NR5A2, NR6A1, PGR, PPARA, PPARD, PPARG, RARA, RARB, RARG, RORA, RORB, RORC, RXRG, SDHB, SLC7A11, THRA, THRB, UQCRC2, VDR
Column: mmc3.xlsx-Table_S2-Table_S2_Primer_sequences_for_qRT-PCR_Related_to_STAR_Methods

Paper: PMC11148566
